Paper: PMC8694277
Source: Rummagene, which extracts columns of genes from supplementary tables. Genes are given as human symbols even where the study used another organism, and not in the table's order.

Column: jhc-8-1607.nxml--Genes
Caption: further explore molecular mechanisms underlying relationship between 36 key potential prognostic markers and TIME (**Table 2**)  Correlation Between Each Key Gene and Immune Cell Marker Sets in HCCPartial.CorCD8+TCD8BT (General)CD3ECD2B cellCD79AMonocyteCSF1RTAMCD68IL10M1IRF5PTGS2M2VSIG4MS4A4ANeutrophilITGAMCCR7Natural killer cellKIR2DL3KIR2DL4KIR3DL1KIR3DL2KIR3DL3KIR2DS4DCsHLA-DQBHLA-DRAHLA-DPACD1CNRP1ITGAXTh1STAT1STAT4IFNGTNFTh2STAT5ASTAT6IL13TfhIL21Th17IL17ATregCCR8STAT5BTGFB1Exhausted T cellCTLA4LAG3HAVCR2GZMBTIGITBTLACD244CD160ENTPD1C10ORF54CD27TNFRSF9MYO7AWARSCXCL13LAYNPHLDA1SNAP47MDSCFUT4CD33MAIT
Genes (35): CBX1 MKI67 CDK1 FABP5 E2F8 MCM7 CLIC1 NUF2 EZH2 PRC1 TRIP13 CDT1 CDCA5 CDC45 SKA3 MCM8 MCM3 SPC25 CAPG SLC9D1 CDCA8 SGO2 SGO1 G6PD CEP55 CCNB1 KIF11 CDC20 NUP205 KIFC1 NEK2 EXO1 DLGAP5 SPINDOC TEDC2

Column: jhc-8-1607.nxml--Unnamed_0
Genes (57): TNFRSF9 ITGAM LAYN CD2 STAT5B MYO7A TNF CD244 STAT4 VSIG4 CD27 KIR3DL2 KIR2DS4 GZMB CD3E CCR8 FUT4 IL13 PHLDA1 IL10 KIR3DL3 CXCL13 ENTPD1 CD1C CSF1R ITGAX STAT1 STAT5A HLA-DRA KIR2DL4 PTGS2 HLA-DQB1 CD160 LAG3 TIGIT STAT6 CCR7 TGFB1 IRF5 WARS1 SNAP47 IL17A IFNG STIM1 BTLA HAVCR2 CTLA4 KIR3DL1 CD68 MS4A4A CD8B NRP1 IL21 KIR2DL3 HLA-DPA1 CD79A CD33
